Gene lists read by software from the paper's tables and supplementary files (Rummagene). Names were converted to human gene symbols, whatever the organism studied; row order is not kept.

Genes (10): ATP5PF F10 F11 F12 F2 F3 F5 F7 F8 F9
Column: sensors-21-08163.nxml--Fault
Caption: The most common faults (i.e., 13 different types) for HVAC systems, as described in **Table 1**  Summary of AHU faults considered in the proposed FDD modelF0F1F2F3F4F5F6F7F8F9F10F11F12F13

Paper: PMC8704049
